Paper: PMC9098692
Gene lists read by software from the paper's tables and supplementary files (Rummagene). Names were converted to human gene symbols, whatever the organism studied; row order is not kept.

Column: nihms-1751609.nxml--Unnamed_3
Caption: regulators important for inflammatory signaling including Interferon Regulatory Factors (IRFs), STAT1, NFATC2, and REL (**Table 2**)  Up and downregulated upstream regulators with z-score ≥2 in mPIA and sPIA animalsUpstream RegulatorCREB1TRIM24SOX1SOX3GMNNNKX2–1RUNX3RUNX1IRF4TFAP2ANEUROG1NUPR1SS18HOXA10HHEXKLF5NR3C1
Genes (23): CTNNB1 IRF7 HDAC9 TGFB1I1 NFKBIB SPI1 ESR1 HNF1B NFATC2 HMGB1 PARP1 STAT1 IRF3 NFAT5 EGR2 KDM5A IRF1 STAT4 REL KLF4 IRF5 EPAS1 RSF1

Column: nihms-1751609.nxml--Unnamed_6
Genes (20): CREB1 FOXO3 PLAG1 THRA SATB1 SRF LHX1 CREBBP SIX5 HTT CEBPE CEBPB MRTFA JUNB CEBPA HNF4A ID1 ESR1 NR3C2 SIM1

Column: nihms-1751609.nxml--Unnamed_9
Genes (16): HOXA10 RUNX1 NR3C1 TFAP2A IRF4 HHEX KLF5 RUNX3 SOX1 NEUROG1 SOX3 TRIM24 SS18 CREB1 GMNN NUPR1
